Paper: PMC10978585
Source: Rummagene, which extracts columns of genes from supplementary tables. Genes are given as human symbols even where the study used another organism, and not in the table's order.

Column: Table_1.xlsx-S1_c-hgnc_symbol
Genes (501): ABCC3 ADAMTS12 ADAMTSL4 ADCK5 ADCY3 ADCY5 ADD3 ADGRV1 ADSS1 AGRN AGTR2 AHDC1 AJM1 AJUBA AKAP1 AKAP6 AKAP7 AMBRA1 ANGPTL6 ANK1 ANKRD10 ANKRD12 ANKS3 AP1B1 AP3B1 APBB1 APC2 AQP4 AR ARHGAP17 ARHGAP4 ARHGEF17 ARHGEF40 ARID4B ARID5A ARSK ASIP ASMTL ATG2A ATN1 ATP13A2 ATP6V0A1 ATXN2L AURKAIP1 AXDND1 B4GALT3 BACC1 BAG6 BAX BCAN BCL9L BIN3 BIRC6 BMF BRD3 BRME1 BSN C12orf42 C1GALT1C1 C1orf56 C5orf34 CACNA1F CALCR CAMTA2 CARD10 CARD11 CARD6 CARMIL3 CARNS1 CATSPERD CBX5 CCDC112 CCDC141 CCDC142 CCDC160 CCDC73 CCDC85B CCDC9B CCN5 CCNB3 CCNF CCR10 CCR3 CCRL2 CCS CD4 CD5 CDK5RAP1 CECR2 CELSR1 CELSR3 CENPC CEP126 CEP290 CFHR5 CHAMP1 CHD3 CHPF2 CHSY1 CIC CIITA CLASP1 CLDN9 CLGN CLNK CNKSR1 CNOT1 COL23A1 COL4A2 COL4A4 CORO7 CPLANE1 CPVL CRAT CREBBP CRTC1 CRYBG2 CSF3 CSGALNACT1 CTR9 CUX2 CYBA DAZAP1 DBH DDN DEPDC1B DIAPH3 DIP2B DISP2 DLST DNAH17 DOCK3 DOT1L DPEP1 DSG1 DTNB DUSP2 DYNC2H1 DYNC2I1 E2F7 E4F1 EGR3 EHMT2 EIF4G3 ELFN2 EML3 ENDOU ENPP3 ENTREP3 EP400 EPHA2 ERCC6 ERF ESM1 ESPL1 EVPL EXOC3L2 EXOSC2 FAM117A FAM3B FAM8A1 FASLG FBLL1 FEZF2 FOXP3 FUBP1 GATA1 GBA2 GEMIN5 GHDC GJA1 GLI1 GNAI2 GNAZ GNPNAT1 GNPTAB GPR179 GPSM2 GRIN2A GYG2 HAS3 HAUS5 HDAC4 HERC1 HIC2 HNRNPA1 HPS6 ICAM5 IFIH1 IFITM1 IFNG IGFBP2 IGSF9B IL17RB ILF3 INSRR IQCC IQGAP3 IQSEC2 ITGA11 ITGAL JARID2 KANSL1L KAT2A KCNA4 KCNB1 KCNH2 KCTD11 KIAA1549 KIF15 KIF18B KIF3C KIF7 KLHDC8B KLHL18 KLHL34 KLHL36 KLHL41 KMT2D KRIT1 L1CAM LAMB3 LARP1 LARP4B LCK LIMCH1 LIME1 LMAN1L LMCD1 LRIT1 LRP10 LRP4 LRRC56 LRRC73 LTBP3 MAP7D1 MAP9 MARK4 MB21D2 MCAM MDC1 MEGF6 MET METTL16 MGAM MICAL3 MIDEAS MKI67 MMP11 MMP25 MNAT1 MRGPRX1 MRPL14 MRPL28 MTA1 MYO15A MYO18B MYORG N4BP2 NAA10 NCDN NCOR2 NDST2 NEMF NGB NIFK NLGN3 NMUR1 NOC2L NOD2 NOP53 NOTCH3 NOTCH4 NRXN2 NUP214 NXPH3 OAS1 OFD1 OGFOD3 OMD OR6C65 OSBPL1A PAIP1 PAK6 PALM2AKAP2 PAPOLA PATJ PAX2 PC PCARE PCCA PCDH15 PCDH9 PCDHB5 PCED1A PCNT PCNX3 PDCD11 PDSS2 PDZD2 PGLS PHF14 PHRF1 PI4K2B PI4KA PIBF1 PIGZ PKN1 PLA2G4F PLEKHA6 PLEKHB2 PLEKHG4 PLIN3 PLK4 PLXNA2 PMEPA1 PODXL POFUT4 POLE POLH POLM POMGNT1 POSTN POTEI PPFIA2 PPP1R10 PPP1R18 PPP2R5D PPRC1 PRMT2IP PRMT6 PROCA1 PRPH2 PRR14 PRR5L PRRC2A PRRT2 PRSS21 PRSS36 PTCH2 PTGR2 PTPRN PTPRU PTRH1 PURB PYGO2 PYHIN1 RAD50 RAE1 RANGAP1 RARA RBM6 RCN3 RECQL4 REXO1 RGL2 RGMB RHBDF2 RHBDL1 RIMS1 RIN2 RIPOR1 RIT2 RMC1 RNF128 RNF25 RPL29 RRP9 RSF1 RTN4RL2 RUVBL1 RXFP2 RYR1 SAFB2 SAMD4B SCAF1 SCAND3 SCO2 SETX SF1 SF3A1 SH2D7 SHD SIPA1L3 SIRT4 SLC10A5 SLC12A1 SLC22A6 SLC25A13 SLC26A2 SLC27A5 SLC34A1 SLC35A5 SLC35D3 SLC35G1 SLC37A1 SLC4A3 SLC9A5 SLX4 SMARCC2 SMPD1 SNAPIN SNRNP200 SNRNP35 SNTB2 SOBP SOCS3 SPECC1 SPHK2 SPNS2 SPNS3 SREBF2 SSH3 ST6GALNAC6 STAB2 STAT3 STAT5A STAT6 STK11 STRIP1 STRN4 SUFU SUPT20H SVIL SYCP2 SYNCRIP SYP SYT6 TAB2 TAC4 TAF15 TAF1B TAOK3 TAPBP TAS1R3 TAS2R14 TBCEL TBX10 TBX6 TCF20 TCF7L2 TEAD2 TECPR2 TEP1 TGM6 THBS1 THEMIS2 TMEM108 TMEM139 TMEM94 TMX2 TNIK TNK2 TNPO1 TNRC6B TNRC6C TNXB TP53BP1 TPR TRIM71 TRIM9 TRPM2 TRPM5 TSPOAP1 TTC14 TTN TULP1 TWF2 TWNK UCKL1 UGCG UGT1A9 UGT3A2 UMODL1 USP7 UTP20 VARS1 VCAN VPS13A VPS13D VWA3A VWA7 WDR62 WDR81 WDR90 WDTC1 WIPF1 WNT1 XPNPEP2 ZBTB39 ZC2HC1C ZC3H3 ZDHHC8 ZMYND19 ZNF117 ZNF132 ZNF513 ZNF609 ZNF678 ZNF688 ZNF852

Column: Table_1.xlsx-S1_d-hgnc_symbol
Genes (173): ABCF1 ACACB ALDH3A2 ALDOC ALKBH7 AMDHD2 ANGPTL8 ANKS3 AOX1 AREL1 ARHGDIG ARRDC2 ASAP1 ASGR1 BRCA1 C17orf107 C2 CAAP1 CANX CCDC13 CDK5RAP1 CDK7 CHN1 CHRNE CKS1B CLNK CNKSR1 COASY COPS8 CRP CRYAB CSPG5 CTC1 CYP1B1 DENND3 DNAAF3 DNAH10 DNAH9 DNMT1 DOK2 EEF1D ELMO3 ELP5 EML3 ESPNL FAM117A FCGRT FGF8 FITM1 GAB1 GAD2 GNPNAT1 GRHL3 GRK6 GSTO2 HDLBP HEXB HOOK2 HTR3E ICAM2 IFIT1 IFNAR1 IL11 IL31RA IL6ST ILF3 IQCH IRF4 ITGAL ITGB2 KIAA1328 KLC2 KLC4 KLK8 KRI1 KRTCAP3 LIMCH1 LRIF1 LRRC43 LSS LUC7L LY6G5B MAP7D1 MBD6 MCM7 MCRS1 MEGF8 MIB2 MROH6 NAPA NARF NBPF26 NFE2L1 NIFK NME6 NPIPB2 NSD1 NUTF2 OAT OGFOD3 OSBP2 PA2G4 PAQR6 PEPD PGAP2 PGAP3 PGBDF PIP5KL1 PLAAT5 POLR1C PPIL2 PPP2R2A PPP2R3A PPP6C PPWD1 PRKCH PROCA1 PRUNE1 PRUNE2 PSMA6 PSMB2 PTGR2 PTPRM RAC3 RAD51D RASGEF1C RASSF1 RBM6 RBPJ RECQL4 RETREG3 RNF43 ROR2 RPL11 RPS6KB2 SACM1L SAP30BP SCNN1A SEC61B SEMA3B SEMA7A SEZ6L SFXN4 SIGMAR1 SINHCAF SLC44A2 SLC5A1 SPATA31G1 SSH3 STAT3 TBCB TBCEL TCF7 TGM1 THBS3 TMC8 TMEM108 TOM1L2 TRADD TRAPPC14 TRIP11 TRPM8 TUT7 TWF2 UBA2 VEGFA WARS1 WDR37 YIPF2 ZCCHC8 ZKSCAN5 ZNF410 ZSCAN10
